Paper: PMC8694408
Source: Rummagene, which extracts columns of genes from supplementary tables. Genes are given as human symbols even where the study used another organism, and not in the table's order.

Column: idr-14-5501.nxml--Cytokines
Caption: 0.5497, P = 0.0017; R = 0.5249, P = 0.0029, respectively (Figure 2 and **Table 3**)  Correlations Between Serum Th1/Th2/Th17 Cytokines with General Inflammatory Markers in Patients with Acute Brucellosis (n = 30)RIL-2IL-4IL-6IL-10TNF-αIFN-γIL-17A
Genes (5): IL6, IL2, IL4, IL17A, IL10
